Source: Rummagene, which extracts columns of genes from supplementary tables. Genes are given as human symbols even where the study used another organism, and not in the table's order.

Genes (6): C2, C3, C4A, C5, C6, C7
Column: OPEN-14-e202500097.nxml-Table_2-Atom; OPEN-14-e202500097.nxml-Table_2-Atom_5

Genes (5): C2, C3, C4A, C5, C6
Column: OPEN-14-e202500097.nxml-Table_2-Atom_1; OPEN-14-e202500097.nxml-Table_2-Atom_6

Genes (5): C3, C4A, C5, C6, C7
Column: OPEN-14-e202500097.nxml-Table_2-Atom_4

Paper: PMC12409821
